Paper: PMC11928651
Gene lists read by software from the paper's tables and supplementary files (Rummagene). Names were converted to human gene symbols, whatever the organism studied; row order is not kept.

Column: 41698_2025_852_MOESM3_ESM.xlsx-Supplementary_Data_10-Gene
Genes (322): PRKCB, SET, ZNF384, SNX29, HOXA3, HOXA11, NUP98, RHOH, TFEB, TFPT, TP53, SEC31A, MLLT6, FUS, NSD3, ZNF521, TAL1, LIFR, ARHGEF12, TERT, LCP1, PPP1CB, OGA, ERG, RARA, MNX1, JAK1, MALT1, ABL1, HERPUD1, RABEP1, FCRL4, KRAS, FNBP1, LMO1, AFF1, SSX2, FCGR2B, STAT6, RBM15, EGFR, BCOR, IRF4, PTCH1, SLC1A2, BCL11A, RELA, TCF3, BCL6, EWSR1, YAP1, FOXR2, WT1, ARNT, MYC, CRLF2, NUTM1, CARS1, MLLT3, CNTRL, ASXL1, LPP, SEPTIN6, PLAG1, SFPQ, IGL, NF2, HOXA9, BRAF, CREB3L1, PER1, NUMA1, CD274, TPM4, MLLT10, ELF4, CCND3, FSTL3, PRDM1, GRM1, SPTAN1, HSP90AA1, SSX1, DUSP22, MET, MLF1, HMGA2, ROS1, MYH11, TYK2, NF1, SH3GL1, GAS7, PAX5, TFRC, PHF1, FOXO3, HOOK3, PDGFRB, SSX4, CLTCL1, IKZF1, CBL, RUNX2, CBFA2T3, ZMYM2, GLI1, TAF15, MYBL1, RALGDS, PCSK7, ETV5, TCF7L2, MSI2, CEP43, PDGFB, PTPRK, NDRG1, ETV1, HOXD13, PIM1, TET1, ITK, RSPO2, YWHAE, FOXO4, MSN, NTRK1, FGFR2, ELN, CIITA, HLF, ETV6, BIRC3, BCL10, MYB, BRD4, GPHN, TAL2, BCL3, COL1A1, TLX1, RNF213, DDIT3, JAZF1, HOXC11, ABL2, NPM1, PPARG, PAG1, ETS1, KMT2A, RUNX1, NTRK3, CIC, FGFR1, BTG1, RSPO3, MYH9, PAX3, AFDN, PAX7, SSBP2, STRN3, TNFRSF11A, AFF4, FOXR1, MRTFB, CD74, ATF1, FEV, TNIP1, HIP1, PBX1, EIF4A2, TCL1A, LYL1, ZMIZ1, PML, RCSD1, FOXO1, RET, NOTCH1, TEC, RPN1, BCL2, TFG, P2RY8, CENPC, MLLT1, LMO2, NUP153, EP300, NSD1, SEPTIN9, TTL, IGH, JAK3, HMGA1, TBL1XR1, NR4A3, FGFR4, CREB3L2, TRIM24, YPEL5, HOXC13, NFKB2, ETV4, CCND2, ABI1, CHN1, PCM1, ARID1A, KIF5B, CDK6, NTRK2, CAMTA1, MECOM, SYK, FOXP1, NUTM2A, SRSF3, ZNF703, CTNNB1, POU2AF1, PRRX1, CREBBP, MUC1, EBF1, EPS15, CSF1, BCL7A, NIN, PRKCD, GAB2, FLI1, HEY1, RAP1GDS1, BCL11B, RANBP2, NOTCH2, MAML2, ERBB2, SEPTIN5, TP63, TGFBR3, LASP1, TOP1, BCR, KDSR, ZNF274, ELL, ALK, H4C9, PSIP1, ACSL6, EML4, TLX3, IL3, TRIP11, SS18, FN1, FGF1, TFE3, GMPS, ARHGAP26, OMD, BCL9, KMT2C, ATIC, NUP214, PRKCA, DDX6, CREB1, USP6, PAFAH1B2, CLTC, ATG5, ERCC2, PRDM16, PDGFRA, DDX10, HSP90AB1, TERF2, CBFB, ZBTB16, DEK, CSF1R, PRKACA, PTK7, JAK2, EPOR, IGK, ZFTA, CDX2, FGFR3, RPL22, MRTFA, KAT6A, NUP160, TPM3, MAFB, PRKAR1A, DNAJB1, MN1, RANBP17, PDE4DIP, HOXA13, NCOA2, RFX3, CHIC2, PAX8, IL21R, CCND1, CLP1, RAF1, THADA, TMPRSS2, MAF, HOXD11, NACA, PICALM

Column: 41698_2025_852_MOESM5_ESM.xlsx-Supplementary_Data_3-CARE_IMPACT_Finding
Genes (45): MAP2K2, NRAS, ALK, PTCH1, MAPK11, ABCB1, ERBB2, HDAC7, ESR1, HDAC4, VEGFC, MAP2K7, MDM2, PDCD1, B4GALNT1, FGFR3, FGFR1, PIK3CD, PIK3R5, GATA2, KRAS, NTRK3, CSF1R, JAK1, KIT, IL6, WEE1, PARP2, PARP1, CCND2, IGF2, ETV1, CDK4, CDK9, VEGFA, MAP2K1, KDR, PIK3R2, STAT5A, CCNE1, NOTCH3, MAP2K4, CDK1, FGFR4, FLT4

Column: 41698_2025_852_MOESM6_ESM.xlsx-Supplementary_Data_4-Outlier_gene
Genes (56): MAP2K2, PIK3R2, HDAC7, IL6, HMOX1, NTRK3, ALK, FGFR4, AKT1, VEGFC, PIK3R1, STAT2, PTCH1, FLT4, MS4A1, ETV1, FGFR3, BTK, BCL6, PIK3R5, TSC2, FGFR1, VEGFA, CCND1, GATA2, CCNE1, CCND2, MDM2, AKT2, IGF2, CDK9, RPTOR, FGFR2, KIT, NTRK2, MTOR, STAT5A, PIK3CD, DEPTOR, NOTCH3, HSP90B1, RAF1, PDCD1, MAP2K4, JAK1, PARP1, CSF1R, KDR, CDK4, PARP2, STAT1, WEE1, HDAC4, IGF1, PDGFRA, CCND3

Column: 41698_2025_852_MOESM7_ESM.xlsx-Supplementary_Data_5-Gene
Genes (16): IGF2, PIK3CD, PDGFRA, GATA2, BCL6, CDK9, FGFR1, ETV1, FGFR2, PTCH1, KDR, CCND3, FGFR3, PARP2, TSC2, HMOX1

Column: 41698_2025_852_MOESM8_ESM.xlsx-Supplementary_Data_6-Gene
Genes (50): CCND1, MYC, NKX2-1, FGF19, FGF14, FGF3, ATRX, FRS2, H3-3A, CBL, NOTCH1, TP53, PIK3C2B, KDM6A, FBXW7, TERT, RB1, SMARCB1, IRS2, MDM2, EBF1, NTRK1, CDKN2B, PIK3CA, MSH3, ARID1A, PTEN, CCND3, CDKN2A, IKBKE, APC, LRP1B, TP63, CDK4, BIRC3, KRAS, STAG2, FGF4, PAX3, SDHA, NFKBIA, LRRK2, CTNNB1, GID4, CIC, PDGFRB, EWSR1, MCL1, CDC50A, BRAF

Column: 41698_2025_852_MOESM9_ESM.xlsx-Supplementary_Data_7-Gene
Genes (101): JAK2, PDGFRA, CCNE1, PIK3C2B, PIK3CG, ARAF, PIK3C2A, PIK3R5, MAP2K2, PDGFRB, MS4A1, ALK, AURKB, PIK3CD, PIK3R6, ETV1, CDK4, TSC2, CSF1R, CCND2, STAT3, GATA2, EGFR, IL6, JAK3, ERBB3, NTRK3, FGFR4, IGF2, KIT, HSP90AA1, NOTCH3, GLI1, RPTOR, WEE1, PIK3R2, PIK3C2G, ROS1, VEGFA, IL6R, KRAS, HMOX1, STAT1, FGFR3, SMO, CCND3, NRAS, JAK1, IGF1, KDR, AKT2, PIK3CB, HDAC4, BRAF, FLT4, AURKC, BTK, STAT2, TEK, BCL2, STAT5B, MTOR, PIK3CA, ERBB2, FGFR2, PTCH1, BCL6, TSC1, AKT1, MLST8, HRAS, FLT1, PDCD1, CDK2, HSP90AB1, CCND1, MAP2K1, STAT5A, NTRK2, PIK3C3, FLT3, HDAC7, HSP90B1, PIK3R1, PIK3R3, MET, AURKA, IGF1R, CDK6, NTRK1, PARP2, RAF1, AKT3, PARP1, PIK3R4, MDM2, CDK9, FGFR1, DEPTOR, VEGFC, MAP2K4
